Source: Rummagene, which extracts columns of genes from supplementary tables. Genes are given as human symbols even where the study used another organism, and not in the table's order.

Genes (7): COL12A1 COL1A1 EMB KRABD1 PRUNE2 RPL13A WNT10A
Column: iovs-62-6-16_s003.docx-0-Gene
Caption: quantitative PCR (qPCR) studies were performed in duplicate using TaqMan assays (Thermo Fisher; see **Supplementary Table S2**)  Supplement 3

Genes (5): IFNA2 IFNG IFNL1 NKX2-3 TNF
Column: iovs-62-6-16_s005.docx-1-Upstream_Regulator
Caption: innate and adaptive immune cells, interferon signaling, graft-versus-host disease signaling, and allograft rejection signaling (**Supplementary Table S4**)  Supplement 5

Paper: PMC8132000
